Paper: PMC8426180
Gene lists read by software from the paper's tables and supplementary files (Rummagene). Names were converted to human gene symbols, whatever the organism studied; row order is not kept.

Column: mmc2.xlsx-Table_S10-Table_S10_The_summary_of_univariate_cox_regression_analyses_of_hypoxia_phenotype_related_genes_in_TCGA-BLCA_cohort
Caption: revealed that distinct HPXclusters exhibited distinct TME immune cell infiltration as follows (Figure 2A; **Table S1**)  Data S1. Tables S1–S16
Genes (2090): ISOC2, RASSF5, EFNB1, GABRA3, PLAAT2, DTX1, CAMSAP3, OXLD1, IDO1, CXCL6, TCF7L2, RPS10, EARS2, ARL14, NT5C3A, PAK4, NEFL, COL4A5, DPP7, PPBP, LARGE2, ASF1A, DHX30, PUSL1, FBXL15, TFPI, ALDH1A1, FGD5, CD70, TCF3, CACNB3, PITPNA, KRT34, SLC25A36, C2orf72, PLEKHN1, CTNNAL1, MRPS15, ZBTB22, LRP1, UST, PGD, GLA, CEACAM5, ZHX2, SPTSSB, VIPR1, PLXND1, CYB5R1, PLCB3, TOLLIP, AKR1B10, SMIM5, TRIT1, SURF6, UQCRQ, GPC1, SPCS2, NDUFA3, HNRNPA1, SPAG5, METTL26, HR, JAG2, RPLP1, PTK6, ADAMTS12, YIPF3, PRKRIP1, CAPN13, SPRR2G, SLC12A7, FADS1, SHISA4, KAT8, RAMP2, NACC1, ZNF282, EFNA3, CYP4B1, PARP10, BCHE, PTPRZ1, AIG1, PSME1, SH3GL1, TOMM7, ABHD15, MTAP, NACA, NSF, SYT11, COL1A2, STK32C, DNM2, STAB1, TPST2, ABHD10, CALHM2, PLA2G4E, SLCO4A1, COL5A3, VIM, MAGEB2, SDHAF3, EVA1B, CIB2, SLC38A4, B4GALNT4, ADAMTS1, KLHDC9, PDLIM4, SV2A, PYCR2, AVIL, SLC10A1, GPR153, SMIM14, CD48, MCRIP1, FAM43A, SMUG1, PHC2, FOSL2, AP1AR, MAGEA4, DYRK1B, SLAMF7, AKAP8L, DMBT1, ADD3, TBX6, TRMT2A, TRMT10C, ATAD3B, MRI1, YDJC, POLR2J, DUS1L, MCCC2, GORASP1, SCAMP4, IGBP1, GLB1, CCN1, NELFCD, SELENON, SDC1, PIM3, MEPCE, PSENEN, COQ8B, HYAL2, SRP14, NXF1, MT1H, METAP1, MACROH2A2, ANXA6, VAMP8, MRPL41, GPSM3, HEPHL1, CGREF1, DDA1, ADI1, TEX264, ELOVL4, MORC3, SH3KBP1, ZNF358, NCBP2AS2, ZNF22, MPZL3, GSTM4, U2AF2, RBP1, HACL1, AKAP1, CADM4, ISLR, SREBF1, NSMF, DGKZ, TUSC3, ZNF655, ATP7B, ALAD, F13A1, SLC43A2, CD1A, CLK1, HOXD9, ZNF468, ZBTB7A, CDH26, FBXO6, CD207, DYNLL2, ALCAM, CSAD, MTSS1, PRPF38B, RPS27L, UBE2Q2, RPP25, P3H1, XAGE2, COL1A1, NDUFC1, TUBB2B, SLC35H1, MPHOSPH10, PDIA4, TOMM20, CX3CL1, CPT1A, PAQR6, LPAR1, CYP1A1, BLTP2, ZNF512, IGFBPL1, PMVK, RIPK2, GALNT12, DHRS11, MORN2, CYB5D2, ZDHHC2, GOLPH3L, C19orf12, METTL25B, METRNL, MMP3, RBMX, NDUFC2, SLC35D2, ASCL2, MSI1, MST1R, TSPAN13, HLA-B, PLEKHB1, TAF15, YWHAE, LRRC47, NSMCE4A, SCP2, AARS2, BTF3L4, RGS19, PRR14, C3, POR, SLC75A1, WDR77, NDUFA10, GSTM2, GSE1, ID3, SULT1E1, UQCRC2, GGT7, HNRNPUL2, MLEC, CSTA, AZGP1, NIPSNAP2, EEF1A1, LENG1, AGAP3, VGLL3, ETV7, MMP13, MCOLN1, CUTC, TOX, WDR75, ZNF296, DNAJB2, NUBP2, CBX2, RNF19A, DECR1, POP5, RNF126, HSPA9, NENF, ADAM23, KRT79, WDR91, NEXN, DCN, SLC33A2, TBCD, GAS2L1, ADGRF4, HSPA4, BCL2L1, AGRN, IFI35, UBALD2, RBM19, CRACR2B, OLFML2B, LOC102724971, TEF, HSPBP1, NXPH4, WFDC5, ZDHHC20, YPEL3, RANBP3, CD151, ETNK1, CTSS, SRRT, TBC1D13, AGA, RNASE1, BTBD2, ALOX15B, C2CD2, GOLM2, MAPK15, PAQR7, GTF2B, FBXW4, THOC7, PMM1, EFNB3, RGS16, SIGIRR, BICDL2, LRRC1, ADH5, KAT2B, CCDC120, MOSPD1, DRAM2, SPRED2, PEDS1, CKAP4, LTBP1, LYNX1, TFF3, LMO7, SCD, TSPAN3, DNAJC4, ARHGEF1, CDH5, EML4, NR2F6, PLIN2, TMEM179B, CBX5, LSM10, SOX7, PMPCB, PIGZ, PSPC1, FUNDC1, CCDC28B, SPINT1, SYNE4, CASC3, FBN1, SQLE, JDP2, RNF39, UBAC2, H6PD, SEMA4C, RSL1D1, IGHMBP2, ACADVL, DPT, VCF2, CHAC1, L1CAM, DSC3, SVIP, ETFA, FA2H, TTC22, DSC2, LRP11, PIP4K2B, ANTKMT, YEATS4, CD244, MXRA5, SNAI1, ZNF787, STC2, TIMP4, COQ9, TOX2, MPHOSPH8, SCAMP2, TOMM34, GTF3C1, BACE2, SERPINI1, TRIB2, FOXL1, KPTN, TAF11, RNF128, RPL17, H2BC17, ABHD4, GOLM1, CARD11, P4HA1, EMILIN2, AKAP8, DHX58, RRAD, CTSE, POLR3GL, CYTH4, STMN1, CRB3, UCHL1, ZFP42, INTS15, ABRACL, CPNE7, IRF2BPL, COX6C, MUC15, LGALS9, BDH2, PKP1, ZNF217, NFKBIB, ANTXR2, NOP10, RPS19, TIMM13, TH, C1QTNF3, CIAO1, TNNI2, MCC, HLA-DQA1, SELENOO, FXYD5, NPC2, IGLON5, RBM47, PRMT6, USP11, DTX4, LCE3A, DGAT1, GATA2, WNT7A, SLC18B1, KCNG1, GLRX, FAM53B, PTGS2, SLC52A2, H2AC12, IRF8, EIF3H, THEM5, SCG2, PDCD6, TMEM219, TG, MT1E, TYMS, SYS1, CASP6, SPARC, KEAP1, PPCS, MAGEA10, JAGN1, HSBP1, LGMN, GAL, DUOXA1, ARG2, XRCC5, NR2C2AP, CYP2C9, FAM50B, THOC6, TAF9B, RCC1, CCDC12, SLC48A1, AKR1C2, CELSR1, CLN3, MORC2, TMEM160, PTPN18, TFPT, SDF2L1, CD46, SETD2, CNTN1, SLC39A13, ZBTB18, RNF223, ASNS, SLC17A5, SERTAD1, CSAG3, SYTL2, FBN2, RPL39, GRHPR, BRK1, WNT5B, LHPP, PPP1CC, MFF, SPANXC, MOV10, CD69, IL10RB, PHGDH, SAYSD1, SFPQ, PILRA, SS18L1, BAIAP3, GLOD4, EDNRA, MYCBP, CHST2, CCL11, PEX19, ATP6V0E2, LRIG1, HMGB2, SCCPDH, MGST3, LRRN1, CTSK, MLLT11, CRELD1, CSF3R, MRPS12, ATP2C2, PPP1R3B, ING4, CD36, SPHK2, SPANXB1, HECTD3, SDHC, ATP23, TSEN54, HDAC5, ARRDC4, UBE2I, DDAH1, ALDOC, SCAND1, TPD52, CADM1, MFNG, FADS2, ABHD12, RPP25L, GABARAPL2, DYNLT1, JADE2, SLC16A2, SLC35A1, MEGF9, PLEKHG3, CSK, SCG5, LTB, B3GNT7, PACC1, RASAL1, TNFRSF11B, HBA2, SFTPD, LAMB1, CAPZB, ADGRE5, PDIA3, SMAD7, DVL2, ADGRL1, NAE1, TSPYL2, ERLIN2, COPS9, SLC43A3, GUCA2A, OR2I1, ROBO1, SELENOP, PTK2, ERBB3, HIGD1A, HSD17B14, HMG20B, FAHD1, ACOT13, NIPSNAP1, IRF3, PLXNB1, NDUFAF3, SH3D19, HARS2, RASSF10, VAV2, CYP4F8, COL18A1, B3GALNT1, DLX5, VNN1, JOSD2, TELO2, SLC6A9, PBX1, GCNT3, SMARCB1, P4HB, QTRT1, GSR, EIF3E, MADD, SLC22A23, LRG1, ZNF629, SCAMP5, MAVS, TP53I3, FSTL4, HOXA13, RGCC, SELENOW, CUTA, KCNK13, TRAFD1, NAGA, RPL39L, FAM114A1, CAPNS2, PARP2, CCDC124, NBEAL2, SERPINB13, DNPEP, HOXA9, MUC3A, ANAPC5, SLPI, SYT7, CD58, CDC34, F5, RAC3, ST6GALNAC6, PRSS3, NFYC, MYO5B, ABI3, HSH2D, ALDH3B1, SLC27A3, DYRK2, RASA3, CORO1B, SOCS1, TP63, TERF2IP, DXO, KRCC1, PDLIM1, IL13RA2, SLC2A3, HLA-DQB1, HLA-A, FAM32A, SRSF1, KLK14, PLPP4, BCAP31, DHCR7, SPR, FAM234A, PDZD4, UBD, RXRB, CYFIP2, CCT2, TAGLN3, PROSER1, DEFB1, DNASE1L3, PPT2, LTBR, GLRX2, DLX4, PDXDC1, PIM2, GGA2, ME3, RABGGTB, ALDH1B1, COA5, PPARD, FOLR2, SPINK5, RFC5, SERTAD3, ITGAL, MYO9B, CACFD1, FCRLB, MDK, PREX1, FBLN1, RBM5, JTB, UNC13B, MTMR4, PRAME, RHOBTB1, TP53RK, RAF1, SEM1, CCDC167, CCDC88B, TMEM258, DUSP23, SLC41A3, GTPBP6, STARD10, TESK1, TRPM4, CSPG4, UQCR10, CD177, HSF2, SEPHS2, ATP13A1, POU3F1, ADCK2, PELI1, IHH, APRT, HEY1, S100A4, NEFM, CHGB, CCDC86, CDK5RAP1, B3GALT4, KLK13, RTL8B, PTTG1IP, CPXM1, PRSS12, SLC39A10, HNRNPA0, TMED4, DLG1, ADAMDEC1, HDAC1, MGAT4A, DNAJB1, HLA-G, CCNA1, KDM1A, CCND3, FDX1, PIGC, ATG16L2, F11R, SPRR2F, SCAF1, POU5F1, MTURN, EPHB4, EXO5, ZNF205, SOX13, NRSN2, CYB561D2, ERV3-1, CEBPG, PYGO2, BARX2, FBRSL1, ELF5, GJB6, ATXN10, UBE2N, TBL2, GNPDA1, CD99L2, GPX4, TADA1, CAMK2G, PGLS, B3GNT8, IL24, HAUS5, SAMD1, CD40, SDF4, HJURP, MAGEF1, TMEM98, PARD6A, GMPR, MDFI, PEX13, SEPHS1, CD74, LIF, LAMTOR4, FAM174C, ZNF750, CXCL14, NCKAP1L, AOC3, DDX39B, LYSMD1, ANGPTL2, GATAD1, EXOSC3, NEURL1B, PRAF2, NUP43, PYDC1, GATD1, PDIA5, TMEM120A, NIF3L1, CD83, DUSP1, SLC2A1, HADH, IGFBP2, SRPX, TP53I13, KCNK1, SPRR2A, CDH11, SPRY1, IVL, TAOK2, TMEM216, SPRR2E, PLA2G4A, NECTIN4, SMCO4, PABPC4, CNFN, VPS28, MRFAP1, TNNT1, SIGLEC10, NUDT15, EVL, PROS1, ZNF579, H2AC20, HOXB5, PBRM1, CMBL, VDAC1, KRTCAP2, KRT15, TMSB4X, CDKN2A, SAA2-SAA4, TJP3, ULBP2, PRPF3, FAM110C, PLA2G4F, SYNPO, IFT20, AVPI1, EPHB3, NDUFB10, SUPT5H, PIGT, VAMP2, LDLRAD3, ZDHHC6, ASB13, INAFM1, MRGPRX3, WSB1, HMGN2, ARFGAP1, C1QL1, EPHX1, MUCL1, SDC2, PDE5A, ZNF768, NIT1, CPSF1, TMEM79, PGAP2, PHF1, RPL18, EPAS1, UBE2E1, SNRPN, PTPN6, RASSF4, HPS1, GAS6, PI4KB, CEACAM6, DEDD2, TMEM63B, PATJ, CD4, VKORC1, KRI1, IRAG2, VWF, RHOQ, BUD13, SERP1, CRISP3, C19orf47, GCAT, KIF1A, BAIAP2L1, CAMLG, PEX11B, VSIG8, GALNT18, HEXIM1, VPS45, GJB1, SMAP2, ARMCX3, ANAPC2, SCARB1, ALDH3B2, MLLT1, COG7, POLDIP3, NMB, SLC8B1, HMGXB3, TMEM45B, ARSA, GZMM, TTC38, SH3BP5L, MVD, GRSF1, NOTCH1, ETV4, HLA-DOA, CRABP2, MAL2, CCL20, NR2C2, CCR7, UNK, SLC12A4, CTSF, TRMT1, TUBA1A, SERPINE2, ATF3, AFMID, TFF1, RFTN1, RFNG, MT1M, RCN1, HDHD5, PSMB10, NT5C2, AUP1, FGF19, BEX2, CCAR2, GZMA, NCKIPSD, MMP10, NF2, PCSK1N, CXADR, LGALS7, PIAS4, CTSO, GRHL2, WAS, ANAPC7, MOGS, OSR2, ITPKC, GNS, C2CD4A, BEX4, RARA, MAPK13, CDS1, REEP4, ZDHHC18, ZNF687, RNF44, C1orf162, CNPPD1, DDOST, AHR, AHCY, ZNF888, YJU2B, ZIC2, CD2AP, CLEC3B, TBC1D20, SNRPF, TGIF1, PCGF2, UBE2G2, ARL6IP1, PKN3, RAB4A, CGB8, S100A3, PXN, STEAP3, MAGEA1, LRRC45, PTK7, PPP1R16A, PITX1, ZNF853, CPNE1, ACSS2, SKIL, EBI3, MAFK, MKNK2, BUD23, MVB12A, LANCL2, KIAA1217, TRIM27, MAGED1, MAP4K1, UGT1A6, ILF3, RNF10, PNRC2, C1orf116, RHOV, LST1, SHFL, MFAP2, CD209, SLC25A20, CMTM3, FNDC3A, EDNRB, IL6, PHF11, ESRRA, IL18BP, APCDD1, CALCOCO1, NSMCE3, WASHC1, LPXN, IL17RC, HTRA1, ADAMTS14, EZR, HLA-F, KRT31, CDKN1A, C19orf53, PDE7A, SEMA4A, TUBG1, CLEC4G, GDPD2, HLA-DRB5, RPP21, TMPRSS13, EHF, SDR16C5, UBXN11, CYB5B, CDK5RAP3, GNPAT, GNAI2, NOS2, PLBD2, MIDN, HMGN1, PPP1R10, SOX15, RRS1, ASPRV1, LYPLA1, RETREG2, DLX6, NUDT19, YTHDF1, CLUH, MYCL, ADAM10, DHRS1, POGZ, IL1R1, DDX28, ANKH, TMEM102, CLPB, GLT8D1, GPAT4, LIPH, ENDOD1, B4GALT3, GSDMB, COASY, H2AC7, RAB38, CNOT2, EGR3, CNIH2, FYCO1, CHPF, PCSK9, SRSF11, ANKMY2, SMG9, JPT2, ZDHHC3, HGSNAT, TPPP3, RAB11FIP1, ST6GALNAC2, SELENOK, TRIM25, TSPAN4, FERMT3, THAP4, ACSL1, IST1, PADI1, HMGCL, CSNK1E, ZFTRAF1, ADISSP, FILIP1L, RCAN1, CD93, VEGFA, COG4, AP1B1, ZPR1, CD63, DHRS13, EML2, KLHL24, CHCHD10, CRYM, GRAMD1A, EPS8, CDH24, ATP6V0B, RNPEP, KRT6C, FNBP4, IVD, MRPS34, EMC10, MID1IP1, SIT1, IFT57, APLP1, KRT10, F2RL1, MXRA7, FAM25A, DOK2, SP6, NCOA5, FGL2, PISD, SLC11A2, LDHB, SLC25A38, CCL8, ALG5, LY6D, AIFM2, KANSL2, PDCD4, PPP1R26, GJB5, RAB5A, PGM5, TBC1D17, PIGQ, LYRM1, GPC2, GEMIN7, CCDC190, CTBP1, LAMTOR2, TMPRSS11E, LY86, MFAP4, ERP29, MRPL35, ATP1B1, NTN1, EFS, BLOC1S4, STN1, CDC42BPG, COPS5, VGF, AMOTL1, PLEKHG6, CRABP1, TRIM29, LMO4, ASMTL, FLYWCH2, SHROOM1, CAMK2N2, PIGU, RBM25, TSPAN9, TRIM8, NFKBIA, C6orf136, MARK3, UBE2Q1, LAMA4, MYO1C, SRC, OLFML3, HSPA6, APLN, RPL36A, NOA1, CDK2, BTF3, MS4A4A, ZNF117, SMARCA2, SYF2, ASPN, MRPS14, TRIP6, SGSM3, TFRC, SIPA1L3, CISD3, H1-0, SETDB1, OFD1, PNMA1, PSMB8, GGCX, SEMA5A, LDHD, BAALC, CXCL13, KRT5, CYTIP, GZMK, RASD1, PAK1, DNAL4, CYP2W1, MRPL21, RAB11FIP2, OAS1, SELENOH, LACTB2, IQCB1, SLC1A5, MANBA, PCBP4, ZNF593, NPIPB15, GIMAP4, LGALS4, S100A14, STAT5A, SEMA3C, SPON1, SLC16A5, LRATD2, MED10, BAP1, PXDC1, SNN, IER2, SH3GLB2, AQP5, PPME1, FBXL19, BABAM1, PET100, FAAH, TLE3, TRAP1, ADAM8, MRS2, SMAD3, BASP1, KRT18, TMBIM4, MYOF, BZW2, SGPP2, NECTIN1, MRPL57, MX2, MRPS6, EXOSC4, UBTF, DEF8, EPN3, CAP2, POSTN, MSMB, RFLNA, COX6B1, YTHDF2, PSMA3, GRPEL1, C17orf75, SLC61A1, NUB1, PAEP, UQCC5, TXNIP, PNISR, THRA, LFNG, ITPKB, EDIL3, RIPK4, COL22A1, LRRC38, RRP7A, PROCR, GID8, DLK2, QDPR, APOC3, RCSD1, SUCO, TNRC6A, RAI14, SDC3, SCT, PGAP6, IER3IP1, PABPC1L, PRADC1, FAM20C, ANKRD1, CST6, TMF1, SPRR2D, CUL7, CTDSP1, UFL1, SVBP, PEX39, TARS2, SYP, ERVMER34-1, HCAR1, ARHGEF2, PGF, VHL, KYAT3, ALDH18A1, LRP3, TCN2, MSMO1, VWA5A, MARCKSL1, KCNF1, LIX1L, MZT2A, STX10, PPP1R35, TSC22D3, AKR1B1, SCARA3, FKBP10, FXR2, B3GALT6, TMEM158, MED29, TSR2, SOST, ARFGEF1, SPIRE2, DGCR6L, S100P, PLEKHO2, NR2F2, PDE9A, RMI2, HSPA2, TPRG1L, ZFP36, LMBRD1, RAET1G, SLCO3A1, LILRB4, MYBPC1, FGFR3, ANO1, IP6K1, PLAC8, SERF2, HAVCR1, ANKRD27, PLEKHA7, HEBP1, PRMT2, RPL37, LRATD1, DEAF1, PPIL2, POLD4, FGFR2, TMEM40, HMOX2, NCDN, MIS18A, TACC1, ORMDL3, VSIG10, RALBP1, KLK12, ZNF320, SFRP2, GASK1B, CWH43, SLC27A4, RNASET2, LGALS2, IGFBP3, C6orf15, NUDT14, UBE2T, GDAP1, GCA, TMEM60, DCAF8, ARID5A, GLYATL2, SDK1, ALDH1A3, TMEM128, TMEM59, LUM, CD9, GPR108, NOL3, NDFIP1, C16orf54, GRK5, NYNRIN, GABRP, F12, STYXL1, HMGCS1, SASH3, PHLDA3, WDR4, IFRD2, GON7, ERRFI1, EFNA5, SGF29, BIRC3, RPUSD1, EMB, KLF5, OAT, NARS2, NEDD4L, TMEM115, POLR1D, AIP, APCDD1L, EDEM2, CHI3L2, LY6E, GUSB, THUMPD3, SPRR3, SLC6A6, RNPEPL1, SUGCT, SACK1H, ANAPC13, HLA-C, COL3A1, PADI3, COXFA4L2, RPL28, FBXO2, RRP1, MYL12B, DDAH2, ECI1, STXBP2, SLC25A22, APOE, SLC38A2, ABHD17B, CHAF1A, DDT, GADD45A, ECHDC3, TSPAN14, SULT2A1, PODXL2, CCNY, MIGA2, SRP9, TPRA1, ANXA10, RTL6, PLAAT4, LYPD2, SVIL, HES1, FAM171A1, KLK11, CNGA1, UCKL1, CREB3L4, SOX12, IL10RA, RER1, ADAM12, CD37, CTDSPL, COQ8A, RPS26, BMP8B, OCIAD1, SLC25A29, CREBZF, PIK3AP1, HDAC2, CMTM8, NECTIN2, RABAC1, PODXL, ZNHIT2, ACSF2, LYPD6B, GNL2, EXOSC8, CDK10, NRBP2, GGT6, APEH, SPPL2B, KCTD1, GALK1, METTL23, INHBB, THAP11, CRCT1, SPINK4, NUMA1, MAP1LC3B, SDHAF4, PLXDC2, BAIAP2, PNMT, RARG, NPL, COX6A1, TNFRSF1B, POMGNT1, SLC66A1, GRK2, LZTS3, CDKN1B, MZB1, TMC7, RBM39, CEMIP, ELOB, TSPO, LGALS7B, PPM1M, AMPD2, COL5A1, CASP3, ACTMAP, ATG4D, EEF2, ZNF503, CRH, TCEAL8, PDGFRB, MRPS28, CNTROB, SNCG, LPIN2, FOXJ1, COX15, GMNN, TFAP2C, F8A1, GPX2, LARS1, PLPP5, TCTN3, NFKBIZ, TRA2A, TMEM176B, FGFRL1, MAGED2, EZH2, FAM193B, INPP5K, PRSS22, PCP4L1, EPHA1, ESD, ETV6, RAB27B, DENND11, CLCA2, MT1A, TEAD2, OSBPL3, MAPK8IP3, ELF4, ABCD1, TC2N, MCM7, WIPF1, CEBPD, SNRPD2, NDUFS2, ENTPD5, TIPE2, SLC15A2, HOXC10, A4GALT, AOAH, CDK2AP2, ESAM, PPP6R2, TICAM1, CDH1, SFXN3, UQCRH, GNPTG, RAB11A, E2F2, ABHD14B, VRK1, DYNLT3, FAM89B, ZNF316, ACO1, TNS4, STK25, CMKLR1, THAP7, FANCG, NOC2L, CHTOP, RBCK1, IDI1, GCN1, SOSTDC1, ACADS, NDUFS8, DEFB4A, GDE1, SCRN2, SLC25A6, VAMP5, PPL, ARMC7, MICA, CHMP7, CCL2, NTRK2, EXOSC6, GPR15LG, LSM4, RPS6, GLTP, GMIP, C17orf58, GNAQ, SNX14, COQ4, CDK9, EID2, TOM1L2, B4GALT6, COL8A1, RPS28, ALKBH3, XYLT2, CALML3, AGBL5, PLA2G2F, WNT4, NUP88, METRN, H4C8, FKBP4, RCOR2, TNIP2, CCT8, PLAC9, SMARCA4, ZC3H12A, RAB11B, NDRG1, PLAAT3, METTL17, SUSD3, ZNF830, TSPAN6, UBE2E2, RETREG3, SIGLEC1, PNKP, SAFB2, PPAN, GFRA3, RUNX1, ISCU, OSER1, TGFB3, SWI5, RAB13, CAPNS1, NFE2L3, MUC20, APEX1, RDH11, PLPP3, TAB1, GJB2, PDK4, LAYN, ADORA2B, IL4I1, MRPL27, GYPC, HLA-DRB1, MYLK, ARL8A, ERP27, SMOX, LCE3D, ADGRF5, PHLDB3, TNK2, ENG, NTHL1, SERPINH1, LCK, HFE, GOT2, MRPL30, CDC50B, NDUFAF1, CGB5, NREP, CPA3, CHMP2A, CCN4, PGP, FABP5, PIGM, HNMT, CD8B, ARAP3, MED4, TMED10, DDRGK1, SMIM29, MTERF3, RAB34, TMUB1, ZNF841, DGAT2, FBXL6, RUNX2, SCRIB, RNF167, ITLN1, INTS3, SIN3B, FUCA2, TMEM214, FRAT2, SMARCD2, FYN, FOXF1, TMEM125, PSIP1, KRT7, CYSRT1, HLA-DMA, RCC2, TNNT3, ADH1C, ABHD8, AEBP1, TPD52L1, ZNF691, CABIN1, VPS51, RAI1, DDIT4, SERTAD2, MGAT5, TMPRSS11A, ADM, ZNF703, ACAP3, TAX1BP3, CENPH, DHCR24, ABR, GABARAP, CAMK1D, UNC119, ZMYND11, KCTD2, PAGR1, SULT1A2, MCUR1, PRDX5, UBL3, ABCA4, ELOVL6, POMGNT2, GGCT, SLC7A11, ULK3, STON2, PNKD, ANO8, DFFA, DEDD, NMRAL1, CRYZ, MAF, HOXB8, POLR2H, SHARPIN, ABTB1, ATPAF1, DOK4, PCYT2, WNT6, CCDC71, LZTS2, DENND4B, SDF2, CRIPT, ADD1, TMPRSS11D, SBF1, FAM167B, SNRNP70, POP7, FNBP1, ALG8, SPATA20, MEN1, DRAM1, TPST1, CRMP1, IMPA2, REEP5, ABCA1, BEX3, GPR157, CPSF6, IDH2, COMMD6, SLC35C1, TBC1D4, CYP3A5, NDUFA13, DLGAP4, GHDC, FDXR, PFKFB4, NPNT, APBB1IP, TM4SF1, CRIM1, CHST14, MPC1, ABCC1, C2, ZNF266, ALDH16A1, HOPX, SLC7A8, IER5L, GTF3A, ARL1, BABAM2, NEU1, BCL7C, CERS3, DOHH, B3GAT3, PSMD6, KMT2B, ATPSCKMT, MACROD1, SCNN1B, KRT75, NES, MON1B, ITPK1, NAB2, BBLN, GAMT, MYD88, IRF2BP1, GUCY2C, MLLT3, RGS2, DCAF13, LSP1, TAF1D, TWIST1, SP5, DBN1, ZSCAN16, KRT1, SPOUT1, CCL4, FGFBP1, LGALS3BP, GSK3A, HOXB6, CD27, OAZ2, SNX5, VSIG10L, ABHD5, MED25, FABP6, PAN3, EFNA4, SRSF6, WIPI2, HNRNPDL, SOS1, CMTM4, CHMP4B, MYADM, UPK3B, NDUFAF8, SLC7A7, ANAPC16, BMP7, ANKRD13A, MAP2K7, RBM6, GATM, IFITM2, LPP, JUP, EIF4A2, COL15A1, PPP3CA, GABBR2, CERK, NLGN2, DSCC1, MLF1, MRPS27, HLA-DQA2, ZNF513, UNC119B, GOLGA2, PLA2G2A, CARD19, TIMCC, UGT2B15, PHLDA1, SEC11A, GNG5, ASAH1, DPY19L4, ARHGAP27, ACKR3, FABP3, LEMD2, SMPDL3A, FUT6, CCS, GGA3, TMEM52B, MICALL1, RHBDL2, TXNL1, PTN, RSL24D1, COX14, PALMD, C20orf96, DCAKD, TP53, YIPF2, CDKN2C, IL17RE, EIF2B5, OVOL1, IMP3, ACHE, TMEM176A, KCTD15, A2ML1, ZFYVE19, TMTC4, SETD5, SYT1, CD24, GNG4, CXCR4, SPAG4, C8orf33, SCPEP1, SPOCK3, MYH11, ELAVL1, POP4, NDUFS5, COCH, NEO1, VPS9D1, GDPD3, SUN1, AAAS, CFL2, ZFAND2A, SYT13, APOL2, FOXRED2, PLXNB2, PHF23, GBA2, APOL1, MAPKAPK3, NRGN, TCEAL1, SYDE1, BRI3BP

Column: mmc2.xlsx-Table_S11-Table_S11_The_coefficient_of_12_genes_with_hypoxia_response_gene_signature
Caption: revealed that distinct HPXclusters exhibited distinct TME immune cell infiltration as follows (Figure 2A; **Table S1**)  Data S1. Tables S1–S16
Genes (12): MXRA7, SLC7A11, APOL1, GDPD3, APOL2, GPC1, PSMB8, TMPRSS11E, CELSR1, GMNN, GSDMB, ZSCAN16

Column: mmc2.xlsx-Table_S15-Unnamed_1
Caption: revealed that distinct HPXclusters exhibited distinct TME immune cell infiltration as follows (Figure 2A; **Table S1**)  Data S1. Tables S1–S16
Genes (792): KLRB1, CAMLG, FN1, SLC18A2, TPK1, LAIR2, KIR2DS5, SLC39A14, CETN3, MLST8, RALB, STAB1, CD302, STAT5B, NKG7, DAPP1, TOGARAM2, SLC7A8, LSP1, LAMC1, SCG2, EZH2, APBB2, PLEK, MFAP3L, DBNL, PDCD1, GPRC5C, SH2D6, CXCR5, FCAR, ABCB4, UQCRB, SLAMF9, NOL11, APBA2, DCAF12, UBASH3A, CHI3L2, GABARAP, ABCA1, CCL22, THBD, HS2ST1, EIF4A1, AICDA, LIMA1, PPP2R5C, CLCN5, OSBPL10, THBS1, DDX55, HLA-E, GM2A, EGFL6, GBP3, ZEB1, HAPLN3, PRC1, FABP4, MYO6, STAT5A, SORL1, SIRPG, PRKCQ, HAL, CTSD, SIGLEC1, C2CD4B, CD3G, MNDA, ATP5MG, CD4, CAPG, FOSL1, MS4A2, SLC25A37, ANP32B, INKA2, ZBTB16, FASLG, PIK3IP1, CAT, CCR7, CD300LB, DCSTAMP, CXCR1, FES, PNOC, MAGED1, CD38, CDH3, FLT3LG, CASP5, NPL, ACTR3, MS4A6A, KCNK5, GNLY, CD300LF, CD2, CRTC2, DYNLL1, PCM1, ABCG2, SERTAD2, CHST15, MMP15, TCL1A, CRTC3, FGF18, SMAD2, RUNX2, CTBS, CEP68, B3GAT1, PPM1H, CD19, MAPK7, CHGB, PHRF1, GPX1, EMP3, CTPS1, LST1, GZMM, SGCB, RNASE2, C3AR1, SMAD1, IL2RB, PROK2, ITGA2B, AHNAK, MPL, CEACAM3, RNF141, NUCB2, PMCH, S100A12, MSRB1, IL17RA, CYTH1, CSF2, TNIP2, NCR1, CYSLTR2, CD40, HSPB6, NAA16, ESCO2, FYN, CD63, MBP, CCL3L3, RBM3, NAP1L4, BATF, LMAN2L, THUMPD1, CDH2, IL5RA, NFATC2IP, KLRD1, ZBTB32, ASGR2, PASK, IGF1, FUT5, IL21R, IL22, EIF1, ADAM28, APOL3, ADRM1, FKBP4, ATP9A, IKZF1, TBCC, CTLA4, IFT80, KCNH2, CCNB1, ABT1, IL34, ENPP1, DRC2, CD1C, FYB1, SPIB, EVI5, LCK, AIM2, ITGB1, LAMP2, AIF1, CDC25C, FOXP3, HS3ST1, NOS2, DAZAP2, ANKRD22, TMBIM6, IFITM2, MYO7A, C1QC, XPO6, GSS, DNAJB1, ABCB1, ITK, ZNF764, GZMA, SETD7, STX16, BTG3, PRG2, CASP8, MAP3K1, EZR, PGGHG, LRBA, SF1, HIGD1A, CENPF, CXCR6, IFT38, BCL11A, ABCD1, CLIC2, TNFRSF11A, SLC7A6, DUSP5, BASP1, IL17A, ITGA4, TBCD, VCAM1, PTGDR2, KDM4C, RNF128, ABCC4, SIK1, CPA3, SH3TC1, BZW2, ABHD2, AQP3, SIGIRR, CCL5, FCER1A, TLE5, ANXA5, CR2, HDGFL2, CCR3, RUNX3, KMT2A, APOD, VNN2, PQBP1, CD96, HLA-DMB, FGF7, MARCKSL1, PHEX, POMT1, PDGFRL, ADAMTS12, CD109, MICB, HSD11B1, SLC25A12, GZMH, ITM2A, GPR137B, TACSTD2, IDH3A, F11R, SPCS3, CLEC4C, IGFBP5, TEX264, TIMM13, FST, LTK, PRSS23, EIF3M, LCORL, GUSB, MRTFB, HEY1, MYO15B, TRA, LDLRAD4, KLF12, PCNX1, FUCA1, KIR2DS1, SLC7A7, CD101, IL17RE, HRH4, CRYBB1, GOLGA8A, SELL, CCL17, H4C12, FUT4, CDC14A, KIR3DL2, CYLD, SFXN3, CD28, KIR2DL3, ZNF22, DAB2, FCER1G, KIR2DS4, C1QB, VIM, CCDC88A, C1GALT1C1, TNFRSF10C, BIRC5, BCL2, TRIB2, FCRL2, TIPARP, CCL18, KAT6A, SLC15A2, CAVIN2, HOXA1, CA2, HLA-DPA1, MARCO, FRAT2, LEPROTL1, QRSL1, TRAT1, CXCL1, ABTB1, IL10RB, VAMP2, MRC1, ACP5, CCL23, STK39, KLRC1, NUP107, APOBEC3A, PF4, PNPLA6, HLA-DPB1, PTGS1, PHF10, COL4A1, MEF2C, AXL, GLS2, NTRK1, DLL4, FCRL6, PREP, CD69, ICAM2, TLR9, SCN3A, SIGLEC6, CXCL13, BACH2, ULBP1, ATP10D, KLF9, IL26, CLC, GASK1B, OGT, CDA, CREB5, FCGR1A, CCL21, RARA, PHC3, MYL6B, SIRPA, STX4, LGALS1, SIAH1, FRMD4A, SEC14L1, RCOR3, CD33, BTN3A2, CSTB, CEACAM8, CSNK2A2, ELMO2, BCL11B, LILRB5, WNT5B, ZFP36L2, CD209, RETNLB, CFP, EXO1, RPS24, KIRREL3, PORCN, MPZL1, IGSF6, RAB1A, KBTBD11, SMPD3, ISM2, MYC, SAMSN1, ATM, SRA1, BCL2L1, MEFV, LDB3, NEFL, CCR5, ARHGAP10, MMP12, CRTAM, ATP6V1A, ST8SIA4, SLC24A3, ADCY9, IL3RA, CDK5R1, ENTPD5, CCL26, HAUS3, ADGRE1, FLI1, CTSZ, SNRPD1, THBS4, MAF, C5AR2, USP9Y, CMA1, PDPN, IL12RB2, HELLS, CMKLR1, C5orf15, TMEM259, MB, OFD1, GDE1, NCALD, TPSB2, KLHL21, CD207, HBEGF, SPP1, AKNA, CCR9, BLVRB, PPFIBP2, CYP27B1, FRYL, IARS1, CSF1, TXK, CH25H, CLEC10A, DOK5, ERBB3, ST8SIA1, SMAD4, SRSF10, PSAT1, DTNB, SIGLEC14, LRRC42, CCR2, IL17RC, KRT86, GADD45A, PTGIS, CTSW, UBE2L3, NPR1, VASH1, DDX50, DGKI, CLEC1A, CFL1, CD36, ICOS, ZNF609, AKT3, PKM, RPS9, ADCYAP1, GLIPR1, NUDT9, ICA1, IL1RN, CTSG, NUF2, CSE1L, FPR2, HDC, TPSAB1, SNURF, NCOA4, REPS1, FSTL1, ELANE, PSMC4, CCL13, TIMM8A, NME8, TFEC, HNMT, SLC7A10, LMNB1, BRIP1, CD1D, ATP6V1B2, NEIL3, STEAP4, MAK, VNN1, BIRC3, ELMOD3, IL32, LIME1, ILDR1, NR0B1, MINPP1, KLRF1, CDKN2AIP, CARD8, PELO, RPA1, PPARG, PTRH2, AHSA1, CD300E, FZR1, CTNS, DGKH, ENG, TREML1, CD3E, BORA, H1-2, HES1, ZCRB1, BLNK, CSTA, KLRG1, ADCY1, TNFSF14, CCL20, GNG7, GRIN1, FFAR2, FABP5, MAGEH1, CDC5L, NFKBIA, ETS1, GATA2, AQP9, CSF2RA, ACAP1, ZAP70, THADA, ZNF91, GPR27, SEC24C, EXOSC9, SMCO4, FADD, GMPR, SIGLEC5, RRP12, CD79B, COX7A2L, CD160, UPP1, CD70, KIR3DL1, TNFRSF6B, TSLP, SOX5, TRADD, ADAM12, ITGB2, CD72, DUSP2, GZMK, HSPA4, ABAT, BTN2A2, MS4A1, FAM111A, ASF1A, GPT2, NOTCH3, CD8A, UPK3A, CD3D, NFATC3, IFNG, HRH1, VWA5A, CAMTA1, F13A1, GDPD5, CCL14, NDUFB9, CD1A, RGS1, HPGD, CSF1R, CCNA1, CDHR1, LONRF3, C2CD4A, MLPH, POLR2J2, ABHD3, C1orf54, RAP1GAP, FABP1, IGL, KLHL7, ASGR1, CREBZF, CD6, ACACB, PTGIR, PDIA4, LTA, TMC6, HLA-DQA2, CCL1, ACTN4, CCL3L1, BMI1, GEMIN6, IFI16, CD1B, TSC22D3, ARHGAP8, CD27, FCGR3B, METTL21A, CYRIA, CALB2, GRB2, TOX, IL23A, CD55, KNTC1, DHFR, GSTA4, KIT, RPP38, COCH, CD37, LRRN3, DYRK2, SYNJ1, TNFRSF17, YBX2, TREML4, RHOA, SLA, DPP4, MGAM, SYT17, TAL1, CDKN3, TKTL1, TREM2, RPL37A, IL17C, AHI1, TGIF1, KIF11, LIPA, HLA-DOB, UBD, CBX6, B3GALT2, MICAL3, AKR7A3, SLC15A3, DDX17, CD180, SH2D1A, KLF5, CLEC9A, DARS1, DPYD, XRCC6, TBC1D5, CXCR2, LRP1, RPS7, CD1E, FZD2, SRSF7, HIVEP2, CDK5, LRP8, DOCK9, TREM1, KIR2DL1, KRT23, SKAP1, TNFAIP2, WDHD1, IL17F, MICAL2, BLK, CASP3, TSHR, HNRNPH1, KRT80, PTPN13, GUCA1A, WIPF1, EWSR1, UBA52, CNPY3, CCL4, ANK1, EXOC6, MMP25, TRMO, HK3, TIPIN, SYNGR3, CNR2, CFLAR, GLUD1, GATA3, RORA, FCRL4, CDC7, MPO, CASQ1, KANK2, GALC, CCT6B, GSTT1, NFATC4, ACTG1, ELAPOR1, ATF2, KIR2DS2, BTNL8, ITIH2, PRR5, DAXX, BST2, GLDC, CCNA2, ATP5F1B, TOX4, RTKN2, SLC16A7, SDCBP, PPP1R2, MAOB, HS3ST2, CNPY4, ARHGAP25, TRAF3IP3, TMED2, PVALB, PRF1, L1CAM, CNR1, CLEC5A, CYP27A1, FPR1, CLEC17A, CREB3L4, CREB1

Column: mmc2.xlsx-Table_S16-Unnamed_1
Caption: revealed that distinct HPXclusters exhibited distinct TME immune cell infiltration as follows (Figure 2A; **Table S1**)  Data S1. Tables S1–S16
Genes (369): FANCE, ALKBH3, BRIP1, GTF2H2, MLH1, RECQL5, ATRIP, TGFB1, MDM2, GZMA, ADAM12, LOXL2, TBX21, CLK2, RECQL4, SFN, POLE, CCND2, HDAC1, SH3PXD2A, MCM3, RIF1, ANAPC11, ANAPC10, FANCA, E2F3, LAG3, FAAP100, GTF2H5, CDC25B, TREX1, BUB1, DDB2, FANCD2, UVSSA, UBE2V2, CDC6, SMAD4, CCND3, MCM5, GTF2H4, PXDC1, PRIM1, MPG, TDP2, TAGLN, CDC23, RAD51B, ERCC2, SETMAR, GTF2H3, MAD2L1, PARP2, CCNB3, CDC27, HLA-C, SLX4, SMAD2, GTF2H1, SKP2, PCNA, UNG, ROR2, RMI2, RAD54L, ORC3, ERCC6, SEMA7A, WRN, PRKDC, CDK2, MSH4, CDK4, RFC3, CDC14A, RPA1, CDC14B, RBL2, BRCA2, E2F5, TOP3A, WDR48, BLM, DUT, CTLA4, HDAC2, H2AX, PTTG2, CXCL9, CDC25A, CD274, REV3L, RRM2B, ORC1, RAD1, TGFBI, CDC25C, OGG1, CD8A, IFNG, MSH5, HES1, VIM, SKP1, ERCC5, UBE2A, TNS1, POLN, TP53, ABL1, RB1, PMS1, CDKN1C, ANAPC13, SOX18, PNKP, LIG4, ORC4, CCNE1, YWHAQ, CXCL10, WEE1, ANAPC7, ERCC1, NTHL1, SMAD3, PRF1, DCLRE1C, E2F1, NBN, RNASEH2A, SMUG1, TOP3B, TOPBP1, MUS81, REV1, CDH5, POLL, POLD2, ZBTB17, TCF12, EFNB3, TDP1, CCNB2, FANCC, ACTG2, LIG1, FANCF, PRIM2, RNF8, HLA-B, ORC5, CDK6, E2F4, POLD1, PER1, POLK, NHEJ1, POLE3, YWHAZ, RNF4, RFC4, ORC6, HMGB1, PTTG1, CDKN1B, GADD45B, CDC16, FANCI, ANAPC1, POLQ, COL4A1, CCN2, RNASEH1, GADD45A, ATR, CHAF1A, FEN1, ALKBH2, LIG3, RAD51, MDC1, POLM, YWHAH, TPM1, RAD51C, POLG, XRCC2, FAN1, TEK, FZR1, CCNB1, ERCC8, CDK7, CDC7, POLI, STAG2, RAD21, DDB1, ERCC3, STAG1, MAD2L2, TIGIT, SMC1A, CDKN1A, CUL1, NUDT1, ZEB2, MCM2, ADAM19, RAD17, MAD1L1, XRCC4, PKMYT1, PARP1, EME1, APLF, ENDOV, MBD4, RNASEH2C, MCM6, PARP3, MSH6, GSK3B, RAD50, PALB2, FBXW7, ZEB1, BUB1B, TTK, RMI1, CLDN3, BRCA1, APEX1, WNT5A, CDC45, CCNA2, EP300, FANCG, XRCC5, POLH, XRCC6, IGFBP3, CCNE2, XRCC3, HLTF, B2M, TWIST1, XRCC1, RFC5, FANCB, XAB2, RBX1, FANCL, MSH2, RNF168, FAAP24, EME2, CDKN2A, MCM4, SMC3, RPA2, HAVCR2, CDKN2D, CDC20, GADD45G, SSBP1, TGFB2, GATA6, POLD4, VEGFA, DBF4, CTPS1, RPA4, CDH1, POLA2, UBE2T, HLA-A, MLH3, POLB, CLDN4, MUTYH, CHEK2, TFDP1, MCM7, GZMB, CLDN7, YWHAB, SOX17, TGFB3, ORC2, TFDP2, ANAPC2, NEIL3, FSTL3, SHPRH, PDCD1LG2, NEIL1, CCND1, MNAT1, FANCM, XPA, UBE2B, ANAPC4, TWIST2, PMS2, CREBBP, PARP4, HSPB1, CHEK1, ESPL1, ERCC4, MRE11, RAD9A, CUL4B, RAD23A, ANAPC5, RPA3, RFC1, TAP1, DNA2, POLA1, UBE2N, FAP, TAP2, RBL1, MYC, RFC2, CCNA1, CNN1, NEIL2, PLK1, MMS19, CETN2, ACTA2, CDKN2C, POLD3, CDKN2B, PDCD1, CCNH, YWHAE, AXL, USP1, FOXF1, E2F2, RFLNB, APEX2, POLE2, HUS1, RAD52, XPC, SMC1B, RAD18, CUL4A, ATM, RAD54B, POLE4, SOX9, RNASEH2B, EXO1, TELO2, BUB3, RAD51D, YWHAG, MSH3, RAD23B, MGMT, CDK1, CDC26
